Paper: PMC10917207
Gene lists read by software from the paper's tables and supplementary files (Rummagene). Names were converted to human gene symbols, whatever the organism studied; row order is not kept.

Column: fmed-11-1288854.nxml-Table_3-Unnamed_1
Genes (6): SOD2, CDKN1B, PTEN, MMP1, TIMP3, ETS1

Column: Data_Sheet_1.pdf-3-DAG1
Genes (23): ETS1, SQSTM1, SPARC, SIX1, DDX20, PDIK1L, DBN1, PTEN, THBS1, MMP1, SOD2, SKIC2, NFATC3, FOXO1, FOXC1, RREB1, PCNT, FRS2, POMGNT1, DERA, SEC24C, SELE, GJA1

Column: Data_Sheet_1.pdf-5-Gene_symbol
Genes (17): DCLK1, HSP90B1, ABCC1, GORASP1, KMT2A, CNTNAP2, FOXP3, CEP57, GNAQ, ACVR1, DHDDS, COL2A1, GPATCH3, GBA2, CYGB, COL1A1, GNAS

Column: Data_Sheet_1.pdf-6-LMX1B
Genes (21): PRPF4, RBFOX1, ARHGEF7, WNK1, CDKN1B, TRPC5, MAPK10, VAV3, MTOR, BCHE, POMGNT1, XPR1, SIGMAR1, ATF2, BCOR, SBF2, RUNX1T1, ANXA3, NTRK2, NDP, AGBL5

Column: Data_Sheet_1.pdf-7-CUX1
Genes (18): NIPBL, ETS1, FRS2, KMT2A, RIMS1, NTF3, DPYSL5, RREB1, FBN1, NFATC3, MAPK10, PTEN, DCLK1, DBN1, RUNX1T1, PIK3R1, PTPN11, GABPA

Column: Data_Sheet_1.pdf-8-SEC24C
Genes (9): SNCA, YAP1, THSD7A, SETD5, SRD5A3, WWTR1, THBS1, SLC4A4, TIMP3
